Source: Rummagene, which extracts columns of genes from supplementary tables. Genes are given as human symbols even where the study used another organism, and not in the table's order.

Genes (19): STRN PPP2R1B PPP2R3B PPP2R3C PPP2CB PPP2CA PPP2R5C PPP2R1A PPP2R5D PPP2R2D STRN4 PPP2R2A PPP2R5A PPP2R5B PPP2R3A STRN3 PPP2R2C PPP2R2B PPP2R5E
Column: cells-09-00544.nxml--Gene
Caption: PR93 ⁄ PR110 ⁄ B’’’ (or the striatins, encoded by STRN, STRN3 and STRN4) (**Table 1**)  PP2A subunits and reported alterations in acute myeloid leukemia (AML) and chronic myeloid leukemia (CML)PPP2R1APPP2R1BPPP2CAPPP2CBPPP2R2APPP2R2BPPP2R2CPPP2R2DPPP2R5APPP2R5BPPP2R5CPPP2R5DPPP2R5EPPP2R3APPP2R3BPPP2R3CSTRNSTRN3STRN4

Paper: PMC7140463
